Source: Rummagene, which extracts columns of genes from supplementary tables. Genes are given as human symbols even where the study used another organism, and not in the table's order.

Genes (10): MMP12, MMP13, MMP15, MMP16, MMP2, MMP24, MMP3, MMP7, MMP8, MMP9
Column: 13287_2017_Article_595.nxml--Genes
Caption: instructions. The cDNAs were amplified by using gene specific primers as shown in Table **1**  Primer sequences to amplify cDNA using real time polymerase chain reactionMMP-1MMP-2MMP-3MMP-7MMP-8MMP-9MMP-12MMP-13MMP-15MMP-16MMP-24

Paper: PMC5470281
